Paper: PMC10804933 (part 17 of 19)
Source: Rummagene, which extracts columns of genes from supplementary tables. Genes are given as human symbols even where the study used another organism, and not in the table's order.

Column: mmc1.xlsx-Table_S7-Unnamed_82
Genes (985): A2M, ABCA1, ABCC4, ABCD1, ABCG1, ABHD12B, ABHD15, ABI3, ABR, ACRBP, ACSL1, ACSM1, ACSM5, ADAM28, ADAM9, ADAMTS17, ADAMTS8, ADAMTSL2, ADAMTSL4, ADAP2, ADCY7, ADORA3, ADPGK, ADRA2B, ADRB2, ADTRP, AFF1, ALDH3B1, ALKAL1, ALOX5, ALOX5AP, ALPK1, ALPK3, AMPD3, ANKH, ANXA11, ANXA4, AOAH, AOX1, AP1B1, APBB1IP, APOBR, APOC1, APOC2, APOC4, APOE, ARAP1, ARHGAP15, ARHGAP22, ARHGAP24, ARHGAP25, ARHGAP27, ARHGAP30, ARHGAP4, ARHGAP45, ARHGAP9, ARHGDIB, ARHGEF6, ARID5A, ARL5C, ARMC7, ARPC1B, ARRB2, ARRDC2, ARRDC5, ASAH1, ASCL2, ATP6V1B2, ATP7A, ATP8B4, AUNIP, AVPI1, AXL, AZIN2, B2M, B3GNT5, B4GALT1, BATF3, BCAS2, BCL2A1, BEST1, BHLHE41, BIN1, BIN2, BIRC7, BLNK, BMF, BMP2K, BMP8B, BNC2, BNIPL, BOLA2B, BST2, BTBD19, BTG2, BTK, C11orf65, C14orf180, C16orf86, C19orf67, C1QA, C1QB, C1QC, C1orf53, C20orf204, C3, C3AR1, C6orf163, CABLES1, CACNA2D4, CALHM2, CAPG, CAPN9, CAPZB, CARD11, CARD6, CARD9, CASP1, CASP10, CASP5, CASP8, CASQ1, CASS4, CBR3, CBY3, CCDC194, CCDC200, CCDC69, CCDC83, CCDC88B, CCDC97, CCL2, CCL3, CCL3L1, CCL4, CCL4L2, CCL5, CCND1, CCR1, CD14, CD163, CD163L1, CD164, CD226, CD274, CD28, CD300A, CD300LB, CD300LF, CD33, CD36, CD37, CD4, CD53, CD6, CD69, CD74, CD83, CD84, CD86, CDH23, CDKN1A, CDKN2B, CEACAM21, CEBPA, CEBPB, CEBPD, CEMIP2, CENPA, CEP295NL, CGAS, CH25H, CHCT1, CHD1L, CHEK2, CHI3L1, CHI3L2, CHN2, CHRNA6, CHRNA9, CIITA, CITED4, CLDN7, CLEC12A, CLEC19A, CLEC4A, CLEC7A, CMKLR1, CMTM7, COL8A2, CORO6, CP, CPA6, CPED1, CPM, CPQ, CPSF4L, CPVL, CRACDL, CREBL2, CREG1, CREM, CRHBP, CSF1, CSF1R, CSF2RA, CSF2RB, CSF3R, CSN2, CTSB, CTSC, CTSD, CTSH, CTSL, CTSS, CTSZ, CX3CR1, CXCL12, CXCL16, CXCL8, CYBA, CYBB, CYFIP1, CYSLTR1, CYTH4, CYTIP, DAB2, DAGLB, DAPP1, DDX28, DDX60L, DEF6, DENND1C, DENND2D, DENND3, DEPTOR, DERL3, DHRS3, DHRS9, DIAPH2, DLEU7, DNAJC28, DNASE1L1, DOCK2, DOCK4, DOCK8, DPEP2, DPP4, DPP7, DPPA4, DPYS, DTX3L, DUSP1, DUXB, EBI3, EDEM2, EFHD2, EGR3, EIF4EBP1, ELF1, ELF4, ELK3, ELL, ELL2, EMILIN2, ENPP2, ENTPD1, EPOR, EPSTI1, ETS2, EVI2A, EXOC1L, FAM149A, FAM177B, FAM217A, FAM78A, FCER1G, FCGBP, FCGR1A, FCGR2A, FCGR3A, FCGRT, FERMT3, FGD2, FGD3, FGF20, FGL1, FICD, FKBP15, FLI1, FLT3LG, FMN1, FMNL1, FMNL3, FMO4, FNIP2, FOLR2, FOS, FOSB, FOXO1, FPR1, FRRS1, FUOM, FUT7, FYB1, FZD5, GAA, GAB2, GAB3, GADD45B, GAL3ST1, GAL3ST4, GALR3, GBA1, GCLC, GCNT7, GEMIN4, GHRL, GIMAP1, GIMAP2, GJC2, GLA, GLDN, GLIPR1, GLUL, GMFG, GMIP, GNA13, GNB4, GNG7, GNGT2, GOLGA8M, GOLGA8T, GPA33, GPBAR1, GPNMB, GPR132, GPR160, GPR183, GPR34, GRAP, GRB2, GRN, GSDMD, GSTM2, GYPC, H1-1, H1-5, H2AC13, H2AC20, H2AC21, H2AC6, H2AC8, H2BC11, H2BC12, H2BC15, H2BC18, H3C12, H3C8, H4C5, H4C8, H4C9, HAVCR2, HCK, HCLS1, HCRTR1, HERC5, HHEX, HHLA1, HIF1A, HK2, HKDC1, HLX, HMOX1, HOXA3, HOXB3, HPGDS, HPR, HPS3, HPSE, HRH1, HRNR, HSD11B1, HSD17B14, HSPA6, HSPB1, HTATIP2, HTRA1, HVCN1, HYAL3, ICAM1, IFI16, IFNGR1, IFRD1, IGFLR1, IGSF6, IKBKB, IKBKE, IKZF1, IL10RA, IL10RB, IL12RB1, IL13RA1, IL15RA, IL16, IL17RA, IL18, IL1A, IL1RAP, IL4R, IL6R, IL6ST, IL7R, IMPA2, INPP5D, INSL6, IPCEF1, IPO4, IRAG2, IRAK1, IRAK2, IRAK4, IRF5, IRF8, IRS4, ITGAL, ITGAM, ITGAV, ITGAX, ITGB2, ITM2B, ITPKB, ITPR2, ITPRIPL2, JUNB, KBTBD12, KCNE3, KCNJ5, KCNK13, KCNMB1, KCNQ1, KCTD5, KCTD7, KDM7A, KL, KLHL6, KLKB1, KNG1, KYNU, LACTB2, LAIR1, LAPTM5, LAT2, LCP1, LCP2, LDLRAP1, LGALS3, LGALS9, LGMN, LHFPL2, LILRA1, LILRA4, LILRB1, LILRB2, LILRB3, LILRB4, LIMS1, LINC02798, LITAF, LLGL2, LONRF3, LPAR5, LPAR6, LPCAT2, LPIN2, LPIN3, LRMDA, LRRC26, LRRC39, LRRC72, LRRC74A, LRRC74B, LRRC8C, LRRK1, LRRN4CL, LTBR, LTC4S, LY75, LY86, LY96, LYL1, LYN, M1AP, MAF, MAFB, MANBA, MAP3K1, MAP3K5, MAP3K7CL, MAP3K8, MAPKAPK3, MBD4, MBOAT1, MBP, MED11, MEF2C, MEIG1, MEIKIN, MERTK, MFNG, MFSD1, MGAT4A, MICOS10, MILR1, MIS18BP1, MITF, MKNK1, MLANA, MLKL, MMRN1, MNDA, MOB3C, MOV10L1, MPP1, MPV17L2, MR1, MRC1, MRC2, MS4A14, MS4A4A, MS4A4E, MS4A6A, MS4A7, MSN, MSR1, MTERF3, MTHFD2, MTMR10, MX1, MX2, MYCL, MYH3, MYLIP, MYO1E, MYO1F, MYO7A, MYOZ2, NABP1, NAGA, NANS, NAPRT, NCF2, NCF4, NCK2, NCKAP1L, NEK6, NFAM1, NFATC1, NFATC2, NFE2L2, NFKBID, NFKBIZ, NINJ1, NLRC4, NLRP1, NLRP12, NLRP6, NMI, NMRK1, NPC1, NPL, NR1I3, NR4A3, NRL, NRROS, NTSR2, NUPR1, OAS1, OGFRL1, OLFML3, OLIG3, OLR1, OPLAH, OR2L13, OR3A2, OR4P4, OR5K1, OR7D2, OSBPL11, OSCAR, OSM, OSTF1, OTUD1, OTULINL, OXER1, P2RX1, P2RX4, P2RX7, P2RY12, P2RY13, P2RY8, P3H2, P4HA1, PADI2, PAFAH2, PALD1, PAQR5, PARP12, PARP14, PARP15, PARP3, PARP9, PARVG, PCED1B, PCK2, PDCD1, PDE3B, PDK4, PDPN, PDXK, PEAK3, PEBP4, PELI1, PGGHG, PHLDA2, PI4K2A, PIEZO1, PIGA, PIK3AP1, PIK3CD, PIK3CG, PIK3IP1, PIK3R5, PIK3R6, PKD2L1, PLA2G15, PLA2G4A, PLA2G7, PLAG1, PLAT, PLAU, PLBD1, PLCB2, PLCG2, PLD1, PLD4, PLEK, PLEKHA2, PLEKHF2, PLEKHO2, PLIN2, PLSCR1, PLVAP, PLXDC2, PLXND1, PM20D1, PNPLA5, POPDC2, POU3F1, PPARG, PPM1M, PPP1R3D, PRAM1, PRDM1, PRF1, PRKCD, PROC, PROP1, PRR15L, PRR35, PRRG4, PRSS36, PRX, PRXL2C, PSRC1, PTAFR, PTGER4, PTGS1, PTPN6, PTPRC, PTPRJ, PYCARD, PYGL, RAB20, RAB29, RAB31, RAB32, RAB37, RAB3IL1, RAB42, RAB44, RAB7B, RABEP1, RAC2, RAP1A, RASAL3, RASGRP4, RASL10A, RASL11A, RASSF10, RASSF3, RASSF5, RAX, RBM47, RCN3, RCSD1, REL, RELB, RENBP, RGL3, RGS1, RGS10, RGS14, RGS2, RHBDF2, RHOB, RHOG, RHOH, RILPL2, RIN3, RIPK3, RNASE1, RNASE6, RNASET2, RNF125, RNF13, RNF144B, RNF213, RPRML, RPS6KA1, RREB1, RTTN, RUBCNL, RUMY3, RUMY4, RUNX1, RUNX2, RXFP1, RYR1, S100A1, S100A11, S100Z, SACK1F, SALL1, SAMD9, SAMD9L, SAMHD1, SAMSN1, SASH3, SAT1, SAXO4, SCAMP2, SCARB1, SCARF1, SCIN, SCN1B, SCPEP1, SEC14L1, SELPLG, SERPINA1, SERPINB1, SERPINB9, SERPINF1, SERTM2, SETD9, SFMBT2, SFTPA1, SGSH, SH2B3, SH2D4A, SH3BP1, SH3TC1, SH3TC2, SHKBP1, SIGLEC10, SIGLEC11, SIGLEC14, SIGLEC8, SIGLEC9, SIGMAR1, SIPA1, SIRPA, SIRPB2, SIRPD, SKAP2, SKIL, SLC11A1, SLC15A3, SLC16A3, SLC16A8, SLC18A1, SLC18A3, SLC18B1, SLC25A19, SLC25A35, SLC25A45, SLC28A1, SLC29A3, SLC2A5, SLC37A2, SLC38A4, SLC40A1, SLC43A2, SLC47A1, SLC7A6, SLC7A7, SLC7A8, SLC9A9, SLCO2B1, SLFN11, SLFN12, SLFN13, SMAP2, SMIM35, SMPD1, SMPDL3A, SMS, SNX18, SNX29, SOCS6, SORL1, SOWAHD, SP100, SP140, SP140L, SPATA22, SPI1, SPNS3, SPP1, SPTLC3, SQOR, SRGN, ST14, ST3GAL1, ST6GAL1, STAB1, STAT5A, STAT6, STEAP1B, STING1, STK10, STK4, STMND1, STX7, STXBP2, SUCNR1, SUSD3, SUSD6, SWAP70, SYK, SYNDIG1, SYNGR2, SYNPO2L, SYT6, TAGAP, TAL1, TAMALIN, TANGO2, TAS2R50, TASL, TBC1D12, TBC1D22A, TBX19, TBXAS1, TCAF2, TCIRG1, TDRD6, TEC, TEP1, TEX14, TFCP2L1, TFEB, TFEC, TG, TGFA, TGFB1, TGFBR1, TGFBR2, TGM3, THEMIS2, TIGAR, TIPE1, TIPE3, TJP3, TKTL1, TLCD2, TLR1, TLR10, TLR2, TLR3, TLR4, TLR5, TLR6, TLR7, TM6SF1, TMBIM1, TMC6, TMC7, TMC8, TMCO4, TMEM106A, TMEM119, TMEM140, TMEM144, TMEM154, TMEM156, TMEM255A, TMEM273, TMEM40, TMEM51, TMEM52B, TMEM61, TMEM80, TMIGD3, TNFAIP3, TNFRSF10A, TNFRSF10B, TNFRSF10D, TNFRSF11A, TNFRSF13C, TNFRSF14, TNFRSF1A, TNFRSF1B, TOM1, TP63, TPP1, TPST2, TRAF3IP3, TREM2, TREML1, TRIM21, TRIM22, TRIM34, TRIM38, TRPM2, TSPAN10, TSPAN16, TULP2, TUT7, TYMP, TYROBP, UBA7, UCK1, UCP2, UGCG, UNC13D, UNC93B1, USP2, USP44, VAMP8, VASH1, VAV1, VMA12, VN1R1, VPS18, VRK2, VSIG4, VSIR, WASF2, WASHC4, WDFY4, WDR5B, WDR91, WIPF1, WIPI1, WNT16, XAF1, ZC3H12D, ZC3HAV1, ZDHHC19, ZFAND2A, ZFP36, ZFP36L1, ZFP36L2, ZNF385A, ZNF467, ZNF524, ZNF607, ZNF614, ZNF703, ZNF707, ZNF710, ZNF780A, ZNRF2, ZPLD1

Column: mmc1.xlsx-Table_S7-Unnamed_83
Genes (1042): ABCA12, ABCC2, ABHD1, ABHD2, ACAN, ACAP3, ACMSD, ACP4, ACRV1, ACSS1, ADAM20, ADAMTS17, ADAMTS20, ADAMTS3, ADGRA1, ADGRB1, ADGRL3, ADORA1, ADRA1B, ADRB2, ADSS1, AFAP1L2, AGAP1, AGFG2, AGMO, AIM2, AKAP7, AKNAD1, ALCAM, ALG12, ALG3, ALPL, AMBP, AMIGO1, AMZ1, ANAPC2, ANGPTL2, ANKRD20A1, ANO3, ANO5, AOX1, APBB2, APCDD1, APEX2, APLF, APOBEC2, APOD, APOL2, APOLD1, AQP1, AQP7, ARC, ARHGAP11B, ARHGAP35, ARHGAP36, ARHGAP42, ARHGEF19, ARHGEF3, ARID5A, ARL4A, ARNT2, ARRDC5, ART3, ASB3, ASCL1, ASF1B, ASIC4, ASPA, ASPM, ATCAY, ATE1, ATG16L2, ATG2B, ATOH1, ATOH8, ATP10B, ATP13A4, ATP13A5, ATP2C2, ATP6V0A2, AURKB, B3GALT5, B3GALT9, B3GAT2, B3GNT3, B3GNT7, B4GALT6, BAMBI, BBS12, BCAN, BCAS1, BCDIN3D, BCHE, BCL2L14, BCL6, BCO1, BEST1, BHMT, BIRC5, BLM, BMP6, BMP7, BMP8A, BMP8B, BMPER, BORA, BRCA2, BRINP1, BRINP2, BRINP3, BUB1, C10orf143, C10orf90, C11orf58, C11orf71, C18orf21, C1QL1, C1QL3, C1QTNF7, C1orf105, C1orf21, C1orf226, C2orf72, C2orf80, C6, C6orf58, C9orf85, CA10, CA14, CABLES1, CACNB2, CACNG7, CADM2, CALCRL, CALHM6, CAMSAP2, CASK, CASKIN2, CBR4, CCDC146, CCDC150, CCDC68, CCDC78, CCDC86, CCND1, CCND2, CCNI2, CD22, CD96, CDC14A, CDCA3, CDCA5, CDCA7L, CDH10, CDH13, CDH20, CDH26, CDK18, CDKL1, CDT1, CEACAM6, CELA2B, CENPE, CENPF, CENPI, CERS4, CFHR5, CGN, CHAD, CHD1L, CHD7, CHRM3, CHRNG, CHST11, CHST6, CIMIP2C, CIROZ, CIT, CKAP2, CKAP2L, CLDN1, CLDN11, CLEC14A, CMBL, CMTM3, CMTM5, CMTM8, CNBD1, CNMD, CNTN1, CNTN3, CNTNAP5, COBL, COL11A1, COL19A1, COL20A1, COL9A1, COL9A3, COQ5, CPAP, CPS1, CPT2, CPXM1, CRADD, CRB1, CREB3L1, CREB3L2, CREB5, CRYBB3, CRYL1, CSGALNACT1, CSMD1, CSMD3, CSPG4, CSPG5, CTHRC1, CTRL, CTSO, CTXN2, CTXND1, CUEDC1, CUZD1, CYP27C1, CYS1, D2HGDH, DACT3, DAPK2, DBF4, DBX2, DCAF12L2, DDIT3, DDX60L, DENND5A, DEPDC1B, DEPDC4, DGKB, DGKG, DHX32, DIPK1A, DISC1, DLGAP1, DLL1, DLL3, DLX4, DMRT2, DNAH11, DNAJC1, DNM3, DOCK1, DOCK10, DPF3, DPP10, DPP6, DPYD, DRICH1, DRP2, DSEL, DTL, DTX2, DUSP10, DUXB, E2F2, EBF4, EBLN2, EFS, EGR3, EHD3, EHD4, ELF3, ELFN2, EME1, ENO3, ENOSF1, ENPP1, ENPP6, EOLA2, EPAS1, EPB41L2, EPB41L4B, EPCIP, EPHB3, EPN2, ERBB3, ERFE, ERRFI1, ETS1, ETV1, ETV5, EVI2A, EVI5L, EXD1, EXO1, EXTL1, EYA1, EYA2, F2RL3, FA2H, FAM194C, FAM89A, FAM90A1, FAM90A26, FANCD2, FANCD2OS, FANCI, FARP2, FBN2, FBN3, FBXO17, FBXO46, FBXO5, FBXO7, FCHSD2, FCRLB, FCSK, FDXACB1, FERMT1, FGD3, FGD5, FGF12, FHIT, FHL2, FIBIN, FIGNL1, FIP1L1, FLRT1, FMO3, FNDC11, FOXN2, FRMD6, FSBP, FUT4, FXYD2, FZD9, GABRA3, GABRQ, GAL3ST1, GALNT10, GALNT13, GALR1, GAS2, GCAT, GCKR, GDF6, GDNF, GEN1, GGACT, GHR, GHRHR, GLCCI1, GLDC, GLRA3, GNG7, GOLGA6L10, GOLGA6L9, GPC5, GPC6, GPR139, GPR155, GPR17, GPR171, GPR18, GPR22, GPR63, GPR82, GPR87, GPRASP3, GPRC5B, GPSM2, GRAMD1C, GRAMD2B, GRIA3, GRIA4, GRID1, GRIK3, GRIK4, GRM5, GSTT2B, GUCY2C, GYS2, H2AC13, H2BC3, H3C2, HAPLN1, HAS2, HDAC1, HDAC11, HEATR3, HEPACAM, HEPN1, HES5, HFE, HIBADH, HIP1, HJURP, HMGA2, HMMR, HMX1, HRK, HS6ST2, HSD17B7, HSPA14, HTR2C, IGF2BP3, IGSF10, IGSF11, IGSF5, IGSF9B, IHO1, IKZF2, IL17RB, IL18BP, IL1RAP, IL1RAPL1, ILDR2, INAFM2, INAVA, INCA1, INF2, INHBB, INSRR, INSYN2B, IQCJ, IQCM, IQGAP3, IRGM, ITGAV, ITGB4, ITGB8, ITM2C, ITPR2, JAZF1, JDP2, KANK1, KANK4, KAT2B, KAZN, KBTBD3, KBTBD8, KCNA2, KCND2, KCND3, KCNH5, KCNH6, KCNH8, KCNIP1, KCNIP3, KCNJ10, KCNJ16, KCNJ4, KCNJ9, KCNMB2, KCNS3, KCNT2, KCTD11, KCTD14, KDM4C, KHDRBS3, KHNYN, KIF11, KIF13A, KIF14, KIF15, KIF18A, KIF18B, KIF20B, KIF26B, KIF4A, KIZ, KLF15, KLHL32, KLK14, KLRC2, KLRC3, KLRC4, KLRK1, KMT5C, KNL1, KRTCAP3, LAMC2, LCNL1, LCTL, LDAF1, LDB3, LDLRAD3, LGALS9, LGR5, LHFPL1, LHFPL2, LHFPL3, LILRB3, LIMA1, LIMS2, LINC02798, LIPH, LIX1, LNX1, LOC102724594, LOXL3, LPAR4, LPP, LRATD1, LRP1, LRP1B, LRP5, LRP6, LRR1, LRRC4C, LRRC72, LRRIQ3, LRRK2, LRRTM3, LRRTM4, LSAMP, LTB4R, LURAP1, LUZP2, LYSMD4, MAD2L1, MAD2L1BP, MAGIX, MALRD1, MAML2, MAMLD1, MANEA, MAOB, MAP1LC3B2, MAP3K1, MAP4K5, MAP6D1, MATN1, MATN4, MATR3, MBP, MBTPS1, MCAM, MDGA2, MED12L, MEGF11, MEP1B, METTL1, MFAP4, MFAP5, MINDY1, MITF, MKI67, MLKL, MMD2, MMP16, MMP17, MMP2, MND1, MOB3B, MPPE1, MPPED2, MPZ, MPZL1, MROH9, MRPS18A, MT3, MTAP, MTERF1, MTFR1L, MTSS2, MUC15, MXD3, MYBL1, MYH11, MYH14, MYPOP, MYRF, MYRFL, MYT1, N4BP2L1, NAALAD2, NALCN, NANP, NCALD, NCAM2, NDE1, NEB, NECTIN3, NEDD4, NEIL3, NEK6, NEK7, NELL1, NEMP2, NETO1, NEURL2, NID2, NIM1K, NINJ2, NKAIN4, NKD1, NKX2-1, NKX2-2, NKX3-2, NKX6-1, NLGN1, NLGN2, NLGN3, NLGN4X, NMB, NMI, NMNAT3, NOD2, NOMO2, NOMO3, NOTCH1, NOVA1, NPAS1, NPAS3, NR3C2, NRIP3, NT5E, NTM, NTN1, NTRK3, NUDT16, NUDT6, NUDT8, NUF2, NUP42, NXPH1, NXT2, OAS3, OCA2, OGN, OLIG1, OLIG2, ONECUT1, OPCML, OR2T6, OR51E2, OTX1, P2RX6, P2RX7, P2RY14, PABIR3, PABPC1L, PABPC4L, PAFAH2, PALLD, PARPBP, PATE2, PC, PCDH11X, PCDH11Y, PCDH15, PCDH19, PCDH20, PCDH7, PCDH9, PCDHA11, PCDHA13, PCDHA5, PCDHA6, PCDHB5, PCDHGA1, PCDHGA12, PCDHGA8, PCDHGB7, PCDHGC3, PCIF1, PCMTD2, PCNX3, PDCD1, PDE4A, PDE4B, PDE6A, PDE6D, PDE7B, PDGFRA, PEAK1, PELI1, PGM3, PHACTR3, PHF19, PHLDA1, PHLDB1, PHLPP1, PID1, PIEZO1, PIF1, PIGC, PIK3R1, PIP4K2A, PKD1L3, PKMYT1, PKP4, PLAAT1, PLAT, PLCB1, PLD1, PLEKHB1, PLEKHH1, PLEKHH2, PLK1, PLLP, PLOD2, PLPBP, PLPP4, PLPPR1, PLPPR5, PLSCR2, PLXNB3, PMFBP1, PMP2, PNMT, POC1A, POLQ, POLR2F, POLRMT, PON2, POPDC1, PORCN, POU3F3, PPFIBP2, PPIAL4G, PPP1R15B, PPP1R16B, PPP2R2B, PPP2R3B, PREX1, PRKCA, PRKCQ, PRKG2, PROM1, PRR11, PRSS48, PTCD2, PTGDS, PTGES, PTH1R, PTPRE, PTPRT, PTPRU, PTPRZ1, PXDC1, PXK, PYGO2, QKI, RAB27B, RAB31, RAB38, RAB3IP, RAB6D, RAB7B, RAB9A, RACGAP1, RAD51, RADX, RAET1E, RAMP1, RAP1GAP, RAPGEF4, RARG, RBP5, RBPJ, REDIC1, REEP4, REP15, REV3L, RGCC, RGPD1, RGPD2, RGR, RHBDF1, RHBDL3, RHCG, RHOXF1, RHPN2, RINL, RIT2, RLBP1, RNASEH2A, RND2, RNF125, RNF128, RNF144A, RPRM, RSPH10B, RTKN, RTN4RL2, RTP5, RUFY4, RUMY1, RXFP1, S100B, SALL3, SAMD4A, SAPCD2, SATB1, SCD5, SCFD2, SCML4, SCN1A, SCPEP1, SCRG1, SCUBE2, SDCBP2, SEMA4D, SEMA5A, SEPTIN8, SERPIND1, SERPINE2, SERTAD2, SEZ6L, SGCA, SGCD, SGCZ, SGK1, SGO1, SGO2, SH2D4A, SH3BP4, SH3D19, SH3RF1, SHC2, SHC3, SHC4, SHISA4, SHISA7, SHROOM4, SIGLEC15, SIM1, SIRT2, SKA1, SLA2, SLC13A5, SLC19A3, SLC1A1, SLC22A3, SLC25A18, SLC25A35, SLC28A2, SLC2A13, SLC30A8, SLC34A2, SLC35F1, SLC38A3, SLC38A8, SLC43A3, SLC44A1, SLC45A3, SLC46A1, SLC46A3, SLC5A12, SLC5A9, SLC60A2, SLC8A3, SLC9A2, SLC9A9, SLCO4A1, SLITRK1, SLITRK2, SMC4, SMOC1, SMPD2, SMTNL2, SNAPC2, SNTG1, SNX22, SNX33, SNX7, SOAT2, SORCS3, SOWAHB, SOX10, SOX13, SOX5, SOX6, SOX8, SPACDR, SPATA12, SPATA22, SPATA6, SPC24, SPC25, SPINK13, SPINK9, SPRED1, SPRY2, SPRY4, SPSB1, SPSB2, SPTLC2, ST3GAL5, ST3GAL6, STAC2, STK10, STK32A, STK32B, STRIP2, SULF2, SUSD4, SUV39H1, SWAP70, SYCP2, SYNPO2L, SYT10, SYT17, TAC4, TACC2, TAFA1, TANC2, TAOK3, TAS2R31, TCAF2, TCF15, TEKT5, TENM1, TEX264, TEX53, TF, TFEB, TGDS, TGFA, TGFB1I1, THBS2, THSD1, TIMM8A, TIMP4, TLCD1, TLE2, TLR10, TM6SF2, TMC2, TMEM100, TMEM121, TMEM129, TMEM132E, TMEM163, TMEM229B, TMEM235, TMEM255A, TMEM272, TMEM41A, TMEM45A, TMOD1, TMPRSS9, TNFAIP6, TNFRSF10B, TNK1, TNK2, TNR, TNS1, TNS2, TNS3, TOB1, TONSL, TOP2A, TPCN2, TPH1, TRAF1, TRAF3IP2, TRAF4, TRAIP, TREML1, TRIM14, TRIM24, TRIM25, TRIO, TROAP, TRPC4, TSHZ2, TSHZ3, TSN, TSPAN12, TSPAN8, TSPOAP1, TSPYL2, TST, TTK, TUBA3D, TWIST2, UBA7, UBALD1, UCN, UGDH, UGT8, UNC80, USF1, USP2, USP54, UST, VAX1, VAX2, VEGFA, VSTM2B, VSX1, VWC2, VXN, WDR62, WFDC8, WIPF1, WSCD1, WWOX, WWP2, XRCC2, XYLT1, ZBTB3, ZC3H11A, ZCCHC24, ZDHHC11B, ZDHHC12, ZEB1, ZFP36L2, ZGRF1, ZHX2, ZHX3, ZKSCAN1, ZMAT3, ZMAT5, ZNF155, ZNF182, ZNF230, ZNF233, ZNF257, ZNF274, ZNF276, ZNF365, ZNF367, ZNF462, ZNF469, ZNF486, ZNF488, ZNF530, ZNF560, ZNF577, ZNF619, ZNF649, ZNF691, ZNF732, ZNF805, ZNF827, ZNF841, ZNF850, ZNF99, ZNRD2, ZPBP, ZXDA

Column: mmc1.xlsx-Table_S7-Unnamed_84
Genes (1123): A1BG, ABAT, ABCA8, ABCD2, ABHD17C, ABI1, ACACB, ACADL, ACAP1, ACBD7, ACOT11, ACP6, ACSBG1, ACSF2, ACSS1, ACSS3, ACTN2, ACVR1C, ADAM33, ADAMTS12, ADAMTS2, ADAMTS3, ADAMTS6, ADAMTSL1, ADCY2, ADCYAP1R1, ADGB, ADGRA3, ADGRE5, ADGRF3, ADGRG1, ADGRG2, ADGRG3, ADGRG6, ADGRV1, ADH1A, ADH4, ADH6, ADHFE1, ADIRF, AEBP1, AEN, AFF3, AGA, AGBL3, AGBL4, AGTR1, AHNAK, AIF1L, AK4, AKAP14, AKNAD1, ALDH1L1, ALDH6A1, ALG1, ALG1L2, ALOX12, AMZ1, ANGPTL7, ANKFN1, ANKS1B, ANOS1, ANTXR1, ANTXR2, ANXA4, APCDD1, APLF, APOBEC2, AQP4, AR, ARAP2, ARHGAP10, ARHGAP31, ARHGEF10, ARHGEF26, ARHGEF28, ARHGEF6, ARID5A, ARMC3, ARMH1, ARR3, ARRDC4, ASAP3, ASB18, ASCC1, ASCL1, ASPA, ASS1, ATP10B, ATP1A4, ATP2B4, ATP2C2, ATP6V1C2, ATXN1, AXDND1, AXL, BAG3, BARD1, BBOX1, BBX, BCAN, BCL2, BEND7, BEST3, BICC1, BLID, BMP7, BMPR1B, BOC, BRINP3, BTBD17, BTC, BTN2A2, BTN3A3, C10orf143, C12orf42, C14orf39, C16orf86, C16orf89, C19orf18, C19orf44, C1QL1, C1R, C1orf198, C1orf226, C1orf94, C3orf22, C4BPA, C5, C6orf118, C6orf120, CA12, CA14, CA3, CABCOCO1, CACHD1, CACNB2, CALCRL, CAPSL, CAPZA3, CARD14, CARD18, CARMIL1, CASP9, CASTOR1, CC2D2A, CC2D2B, CCDC102A, CCDC102B, CCDC121, CCDC159, CCDC160, CCDC163, CCDC169, CCDC170, CCDC191, CCDC198, CCDC30, CCDC74A, CCDC80, CCDC88C, CCDC89, CCND1, CD109, CD160, CD38, CD44, CD72, CD9, CD96, CD99, CDC14A, CDC42EP4, CDH15, CDH20, CDK18, CDK2, CDK6, CECR2, CELA2B, CELSR1, CEP83, CERS3, CFAP100, CFAP107, CFAP210, CFAP251, CFAP300, CFAP43, CFAP44, CFAP46, CFAP52, CFAP54, CFAP65, CFAP91, CFAP92, CFAP95, CFAP99, CHAD, CHD1L, CHPT1, CHRDL1, CHST13, CHST14, CHST3, CHST4, CHST6, CIB1, CIDEB, CIMIP2C, CIMIP5, CIROZ, CKM, CLMB, CLU, CNMD, CNN3, CNPY1, COA5, COBL, COL16A1, COL22A1, COL27A1, COL28A1, COL2A1, COL4A5, COLEC12, CORO1C, CPHXL, CPQ, CPT2, CPXM2, CRB1, CRB2, CRISPLD1, CRYL1, CSGALNACT1, CST3, CSTPP1, CTDSP1, CTH, CTNNA3, CTRL, CTXND1, CXCL3, CXCR4, CXXC4, CYB5R5, CYBRD1, CYP11A1, CYP26A1, CYP26B1, CYP26C1, CYP27A1, CYP27C1, CYP39A1, CYP3A7, CYREN, DAND5, DAZL, DCAF4L1, DCLK1, DCLK2, DCP1B, DCST2, DDX60, DEFB131B, DENND2B, DGAT2L6, DHODH, DHRS3, DHRS4, DIO1, DIPK1C, DLL1, DNAAF4, DNAH6, DNAH7, DNAH9, DNAI1, DNAI3, DNAI4, DNAI7, DNAJC28, DNAJC30, DNAL1, DNALI1, DNASE2, DNHD1, DOCK5, DPH6, DPP4, DPY19L4, DRC1, DRC10, DRC12, DTNA, DTX3L, DYDC2, DYNC2LI1, DYNLRB2, E2F5, EAF2, ECRG4, EDA2R, EDDM13, EDNRB, EEIG1, EEPD1, EFCAB12, EFCAB6, EFCC1, EFEMP1, EFHB, EFHC2, EFNA1, EFNA4, EFNB1, EGFR, EID3, ELF1, ELMO1, ELOVL2, EN2, ENKUR, ENOSF1, ENPP2, ENTREP1, EPHB1, EPHX3, EPS15, ERBB2, ESR1, ETV1, ETV2, EVA1A, EVC, EVC2, EVI2B, EXOSC5, EYA4, EZR, F3, FAH, FAM135B, FAM167A, FAM181B, FAM186A, FAM194C, FAM227B, FAM86B1, FAM89A, FAM90A1, FAM90A26, FANK1, FAS, FAXDC2, FBLN2, FBN2, FBXL13, FBXL7, FERMT1, FGF10, FGF2, FGFBP3, FGFR1, FGFR2, FHIP1A, FHL5, FIBCD1, FIBIN, FKBP10, FLG, FLNC, FMO3, FMO4, FNDC7, FOLH1, FOXB1, FOXJ1, FPGT, FREM1, FREM2, FRMPD2, FRY, FSIP1, FSIP2, FSTL1, FXYD2, FYCO1, FZD10, FZD3, FZD6, FZD7, GABRA4, GABRB1, GABRG1, GABRG3, GAN, GAREM1, GAS2L3, GAS7, GASK1A, GASK1B, GATM, GCDH, GCNT4, GDPD2, GFAP, GJA1, GLDC, GLI1, GLI2, GLI3, GLIPR1L1, GLIS3, GLP1R, GLUD1, GLYAT, GNG12, GOLGA6L2, GOLGA8M, GOLGA8R, GPC4, GPM6A, GPM6B, GPR156, GPR37L1, GPR87, GPSM2, GPT, GPX2, GRAMD1B, GRAP2, GREB1L, GRHL1, GRIA1, GRID2, GSTM2, GSTM4, GSTM5, GSTO2, GUCY2C, GULP1, GYG1, H2AC15, H2AC6, H2BC21, H2BC5, H4C13, H6PD, HAAO, HAPLN3, HAUS7, HBP1, HDAC1, HEATR5A, HECTD2, HELB, HEPACAM, HEPN1, HES4, HES5, HES6, HEY2, HHAT, HHATL, HIF3A, HIP1, HMCN1, HMGN5, HNRNPA1L3, HOGA1, HOPX, HORMAD2, HRNR, HS6ST2, HSD17B6, HSDL2, HVCN1, HYDIN, ID4, IDH1, IFI27, IFI44, IFI44L, IFI6, IFIH1, IFT74, IGFBP2, IGSF11, IGSF5, IKZF2, IL12A, IL17D, IL17RB, IL33, ILDR2, INHBB, INPPL1, INTU, IQCH, IQCK, IQUB, IRAG1, IRX1, IRX2, IRX3, IRX5, ISLR, ITGA7, ITGB4, ITGB5, ITGB8, ITPKB, JAG1, JAM2, KANK2, KCNE5, KCNJ10, KCNK10, KCNN3, KCNT2, KCNV2, KIAA1958, KIRREL2, KIRREL3, KISS1, KLF9, KLHL25, KLHL32, KRTAP5-11, KY, LAMA1, LAMA2, LAMA3, LAMA4, LBX1, LCAT, LEKR1, LFNG, LGR4, LHCGR, LIFR, LIMCH1, LIPG, LITAF, LIX1, LMCD1, LMO3, LMOD1, LPAR1, LPAR4, LRGUK, LRIG1, LRIG3, LRP2, LRP4, LRP5, LRRC1, LRRC17, LRRC19, LRRC69, LRRC9, LRRIQ1, LTBP1, LTBP3, LUZP2, LYVE1, MAB21L2, MAEL, MAGT1, MALRD1, MAMDC2, MAMSTR, MAOA, MAP10, MAP2K5, MAP3K19, MAP3K20, MAP7D3, MAPK10, MASP1, MATN2, MCC, MCMDC2, MDH1B, MDK, MEF2B, MEGF10, MEGF11, MEGF6, MEI4, MEIKIN, MEIS1, MEP1B, METAP1D, METRN, METTL1, MFAP2, MFAP5, MFGE8, MGST1, MINDY4, MKS1, MKX, MLC1, MLIP, MMD2, MN1, MNS1, MOK, MOXD1, MRAP, MROH7, MROH9, MRPL40, MSI1, MSI2, MSTN, MSX2, MTFR2, MTHFD2L, MTMR10, MTMR11, MTNR1B, MTSS2, MTTP, MUC13, MUSK, MX1, MXRA8, MYH14, MYH15, MYH7, MYH7B, MYO10, MYOM1, MYOM2, MYORG, MYOZ3, NAA11, NAALADL2, NACC2, NADK2, NANOG, NAPRT, NBPF10, NBPF14, NBPF19, NBPF26, NCKAP5, NDRG2, NDST3, NEDD1, NEK11, NEK5, NEK7, NEMP2, NES, NFATC4, NFIA, NFIB, NFIX, NFKBIB, NHERF1, NHSL1, NIBAN1, NIM1K, NKAIN4, NLRC5, NLRX1, NOD1, NOG, NOTCH1, NOTCH2, NOTCH2NLA, NOTCH2NLC, NOX4, NPAS3, NPHP1, NPHP3, NPHS1, NPPC, NR1H4, NR2E3, NR3C2, NSUN7, NTRK2, NUDT6, NUDT7, NXPE1, NXT2, OAS3, OAT, ODAD2, ODAD3, ODAD4, OPHN1, OR51I2, ORAI1, OSGIN2, OSMR, PABPC1L, PABPC4L, PACRG, PALLD, PALS1, PARD3B, PARP14, PARP4, PAWR, PAX3, PAX7, PBXIP1, PC, PCDH8, PCDHB5, PCDHGA3, PCDHGA7, PCDHGB7, PCDHGC3, PCSK5, PCYT1B, PDE1A, PDE3A, PDE9A, PDGFD, PDLIM3, PDLIM5, PDPN, PDZK1, PDZRN3, PDZRN4, PGM5, PHF21B, PHGDH, PHKA1, PHKG1, PHYHIPL, PI15, PIERCE2, PIGBOS1, PIH1D2, PIK3C2G, PIK3CB, PITPNC1, PIWIL1, PKHD1, PKP2, PLA2G4A, PLAAT3, PLAGL1, PLAUR, PLCD1, PLCD3, PLCE1, PLCH1, PLCZ1, PLEKHA7, PLEKHG1, PLIN1, PLIN3, PLIN5, PLP1, PLPP3, PLSCR4, PLTP, PMFBP1, PNP, POPDC2, POU3F2, POU3F3, POU4F1, POU6F2, PPIL6, PPP1R1B, PPP1R3C, PPP1R42, PPP2R1B, PPP2R5A, PRDM13, PRDM16, PRF1, PRIMA1, PRKCE, PRKD1, PRODH, PRR5L, PRRG1, PRSS27, PRSS35, PRSS48, PRSS51, PRSS55, PSAT1, PTAR1, PTCH1, PTER, PTF1A, PTGFR, PTN, PTPN13, PTPN7, PTPRT, PVALB, PYGL, PYROXD2, PZP, QKI, QPRT, RAB38, RAD51B, RAD9B, RAMP1, RAMP3, RANBP3L, RARRES2, RASA3, RASGRP1, RASSF10, RASSF9, RAVER1, RCN1, RDH5, REEP6, REST, RETREG1, RFTN2, RFX2, RFX3, RFX4, RGN, RGS20, RGS22, RHBDF1, RHCG, RHOJ, RHPN1, RIBC1, RIBC2, RIPK2, RLBP1, RMI2, RNF43, RPGR, RPL39L, RPP25L, RPS6KA2, RRP12, RSPH1, RSPH4A, RUFY4, RXFP2, RXRA, S100A13, S100B, S1PR1, SAMD15, SAMD4A, SASH1, SAXO1, SBSPON, SCARA3, SCHIP1, SCN4B, SDK2, SDR42E2, SDSL, SELENOP, SEMA5B, SENP8, SEPSECS, SERPINB1, SERPINI2, SERTAD4, SFXN5, SGCG, SGK2, SHOC1, SHQ1, SHROOM3, SIPA1L1, SIX5, SLC12A1, SLC12A4, SLC13A4, SLC15A2, SLC15A5, SLC17A8, SLC1A3, SLC22A3, SLC22A6, SLC25A18, SLC25A26, SLC2A10, SLC2A12, SLC35D1, SLC35F1, SLC38A3, SLC41A1, SLC4A4, SLC51B, SLC5A12, SLC5A9, SLC66A3, SLC6A11, SLCO1C1, SLITRK2, SLN, SMAD3, SMC1B, SMCO4, SMO, SMOC1, SNCAIP, SNTB1, SNX31, SNX33, SOHLH2, SOWAHB, SOX1, SOX13, SOX2, SOX21, SOX3, SOX5, SOX6, SOX8, SOX9, SP110, SPA17, SPACDR, SPAG1, SPARCL1, SPATA13, SPATA17, SPATA24, SPATA4, SPATA45, SPATA6, SPDYE1, SPDYE6, SPHKAP, SPICE1, SPINK5, SPINK9, SPMAP2L, SPON1, SPRY1, SPRY2, SRL, SRRM5, SSBP2, SSPN, ST8SIA1, STK3, STK33, STMND1, STN1, STON1, STON1-GTF2A1L, STON2, STOX1, STUM, STX17, STX8, STXBP3, STXBP4, STYXL1, SUCLG2, SULT1C4, SUMO4, SWT1, TAB2, TAC4, TAFA1, TANC1, TAOK3, TAS2R19, TAS2R4, TBC1D17, TC2N, TCF7L1, TCTN1, TEAD1, TEAD3, TEKT1, TENT5A, TET1, TEX26, TEX9, TFPI, TGFB2, TGIF1, TGIF2, THAP9, THBS2, THEM6, THSD1, TKTL1, TMA16, TMC1, TMCC3, TMEM123, TMEM139, TMEM170A, TMEM221, TMEM54, TMEM63A, TMEM91, TMEM98, TMOD1, TMPRSS5, TMTC4, TNC, TNFAIP8, TNFRSF10B, TNFRSF11B, TNFRSF19, TNFSF13B, TNNI3K, TOR1AIP1, TP53, TP53BP2, TP53I13, TRIL, TRIM21, TRIM25, TRIM45, TRIM47, TRIM5, TRIM56, TRIM6, TRIM65, TRIM9, TRMT2B, TRMT61A, TRPS1, TRPV3, TSC22D1, TSC22D4, TSEN15, TSHR, TSKU, TSPAN11, TSPAN33, TSPAN6, TST, TSTD3P, TTC12, TTC23, TTC23L, TTC29, TTC31, TTLL4, TTLL5, TTYH1, TTYH2, TUBB8, TWNK, TXNIP, TYR, UBTD1, UBXN10, UBXN11, UNC80, USP2, USP45, USP50, USP6, UST, VAMP1, VCAM1, VEGFA, VEPH1, VGLL3, VIM, VIPR2, VMAC, VWA3A, VWA3B, WARS2, WDR49, WDR64, WHRN, WIPF2, WNT11, WNT3, WNT5A, WNT5B, WNT7A, WNT9B, WSCD1, WWC1, XG, XPNPEP3, YAP1, ZBTB20, ZBTB7C, ZC2HC1B, ZC2HC1C, ZCCHC24, ZDHHC12, ZEB2, ZFAND6, ZFP36L1, ZHX2, ZIC3, ZMAT1, ZNF114, ZNF19, ZNF20, ZNF257, ZNF442, ZNF468, ZNF487, ZNF563, ZNF593, ZNF597, ZNF660, ZNF684, ZSCAN31
